Gene lists read by software from the paper's tables and supplementary files (Rummagene). Names were converted to human gene symbols, whatever the organism studied; row order is not kept.

Genes (5): HAMP, HFE, HJV, SLC40A1, TFR2
Column: WJH-14-1931.pdf-2-Unnamed_0

Paper: PMC9724105
